Paper: PMC5159920 (part 2 of 2)
Gene lists read by software from the paper's tables and supplementary files (Rummagene). Names were converted to human gene symbols, whatever the organism studied; row order is not kept.

Column: srep39178-s2.xls-Sheet9_n_1-ENSEMBL_ID
Caption: Supplementary File 1
Genes (1850): MLLT1, FOXP4, SRFBP1, CKAP4, TSPAN4, CHD4, FAM114A2, RIC8A, MIEF1, UBE2J2, COX18, PWP2, B3GNT2, DCBLD2, RAE1, EEPD1, HNRNPR, GSKIP, SCAF4, GIPC1, CHST11, PDAP1, TEDC1, ACOT13, SRSF9, TENT4B, FANCC, TMED5, TIAL1, ZDHHC3, ERC1, UPF1, GNPNAT1, SNX5, TMED2, BCAS2, KLF4, ACTN4, GHITM, NAF1, THSD4, UBASH3B, ARHGEF5, SHB, N4BP3, SGTA, BAG1, CCND3, NIFK, AEN, FLOT1, MFHAS1, SUCLG1, TMEM41B, HSP90AA1, PDP1, FLT1, ABCC4, IGFBP6, C1GALT1C1, ELAC1, PLP2, RUVBL1, LYPD1, SERPINB1, TMEM201, POLR1E, VPS37A, PAQR4, TMEM38B, TBC1D2, CSKMT, NACC2, GALNT16, HTRA3, RPS6KA3, FGD6, FBXL6, TEX30, TRMT11, TRUB1, ICAM1, PRPF19, MCL1, KRT14, MLYCD, KNOP1, KCTD9, DHX15, ANAPC1, CSTF2, KPNA3, DIMT1, JAG1, POLR2F, SNAI1, MEMO1, IL18BP, FICD, MPRIP, RPL3, NAPEPLD, WNT7A, TRNT1, VARS2, VDAC1, DENND3, TNFAIP2, CEP170B, CEP41, CORO1C, EIF3J, STIM1, PRRC1, ATP2C1, ABCE1, DUS4L, HNRNPDL, PPP2R2A, KDELR2, AP1AR, CSRNP1, SLC9A7, TDG, SMARCC1, SFN, IL27RA, CCNQ, TMCO1, ATRIP, SCO2, ACTR5, NARS1, SQLE, BAZ1A, ACSL3, JUN, NUDCD2, TCP1, HAUS3, SLC45A4, SLC45A3, LRWD1, ATL2, ZFAND1, SH3KBP1, ANKRD13D, CCDC125, TBCB, TUBGCP2, DUSP11, ZYX, ELAC2, RASA1, CCT8, RAP2A, CEBPZ, PPP1R2, TNS4, PFKFB3, THAP11, AP1M1, CHST3, HDHD5, TOMM20, IBTK, TMA16, LETM1, PIR, SLC25A25, ACTR1B, CTSE, ACTL6A, XPC, ABHD1, ERI1, ZFR, OSGIN1, TMEM129, OLA1, CD274, TLE1, TMEM120B, GARIN1A, ZIC2, VAPB, RND3, POLR1G, DOCK5, DDX24, JRKL, MLF2, CNST, ZNF830, PRMT3, PNPLA8, GADD45GIP1, EMC9, RIPOR1, SDAD1, RPS6KA1, EMC1, BAG6, LAMTOR1, RAB11FIP1, TINAGL1, SLC39A13, AARS2, MED7, STAM, PPP1R12C, ACTG1, OTUD4, SPRY2, ITGAE, SYNCRIP, AFG2B, USP1, ACTR6, RRP8, POLR1F, EXOSC3, ABRACL, GPR39, PSMB3, CDC37, DYRK2, TFRC, PSMC5, LRRC8A, IER5, TFB1M, SEMA7A, AMD1, MRPS5, MAL, ABCB4, TRMT6, DDI2, PRDM4, PCYOX1, IRAK1, NCR3LG1, GRAMD1A, WRN, RIN1, TMEM214, PDXP, MRPL34, ZDHHC23, ZBTB18, DUSP10, CDC42SE1, SH3TC1, FHDC1, CYB5R4, TMEM126B, PTER, ASAP2, ELOVL5, AGO2, CYP51A1, TOR1A, CWC22, TJP2, MRPS10, CASP6, LMNA, DUSP2, CDKAL1, BCAP29, NANS, AFG2A, MRPL1, CPNE3, AKIRIN1, KCNK1, ZNF511, MRM2, GARRE1, SLC25A30, RPS5, RAP1B, TIMM44, CLP1, UBE2N, IFRD1, CHORDC1, KATNA1, EHD2, ASNSD1, DLGAP1, RGS2, UBE2G2, RANBP3, WNK2, CNOT12, ZPR1, DAGLB, FOXL2, DDX10, TOX4, GPN2, CARS2, LONP1, EXOSC7, SOCS2, ZNF622, GPD2, BCL7B, GRPEL1, NSUN6, NUDCD1, UBE2E1, TMPRSS4, AMMECR1L, RAPGEF6, PPP2R1A, LLGL1, LCMT1, KLC2, ASAP1, UXS1, CDH3, AFAP1, MATCAP2, ESM1, EGR1, MAP2, HAT1, ASB3, HSPA5, SYN1, MRPS2, COPG1, MSMO1, GPR155, TAX1BP3, SBDS, STT3B, SDC4, NUS1, SLC39A3, TMEM69, EFNB2, RTN4, DMAP1, ELOVL1, STAMBPL1, CCNC, PMEPA1, CCT2, MAP4, ERRFI1, PDCD2, CYRIB, PI4K2B, GINM1, CLOCK, VCL, WDR4, FERMT2, R3HDM4, PHF5A, TLN1, PAQR5, MRPL15, MAD2L2, DDX51, BORCS5, LAMTOR3, TNFRSF12A, C21orf91, SLC4A11, NOP58, COMMD8, LCLAT1, PSMC4, MED28, USB1, CTIF, DUSP16, UBP1, SLC16A3, KMT5A, LRP11, GUCY1B1, ATF1, PAPOLA, PSMB1, FADS3, ANXA10, FAM110C, TEFM, TUBE1, BRIX1, C2orf69, TPM4, MPHOSPH6, ACP6, IRS1, IMPA2, CCDC86, CHERP, CYB5R1, GFM1, NT5C3B, TFB2M, MRPS15, SWSAP1, MAP3K9, RPA3, TAF9, SSB, ZNF146, HDAC2, NUDT19, IQCJ-SCHIP1, FDFT1, MYDGF, BID, ATP2B4, WWC3, AP3D1, LAMA3, NOP9, EXOC3L1, EIF2S2, POLR1C, PIGW, PSMG1, PPM1F, QSOX2, NOP16, SLC3A2, SNRNP27, TRAF3, ACAT2, SBNO2, COPS7A, MICAL2, TIMM8B, ZBTB38, PRKAB1, SRPRA, NTMT1, APLF, WDR36, TSR2, PACSIN3, RRN3, PLXNA2, MRPL41, RPL4, CTBP1, ZBED2, ARK2N, PAK1, HARS1, VDAC2, ALKBH4, NTAN1, SMU1, NOB1, ELOA, MYO10, UQCRQ, RAB11FIP5, SNRPD2, PARK7, NABP1, FASTKD5, DENR, EME1, LDLRAD3, TMEFF2, STX11, TRAPPC10, PPP6R1, ANKRD50, YEATS4, NAPG, CDK18, SOX13, SURF2, C2CD2, ANKRD49, GSTO1, GLRX5, USP12, SS18, RPS23, PHLDA1, FAM91A1, TTYH2, ROCK1, SCAND3, LSM7, UTP11, FMNL3, B4GALT6, HSPA14, MRPL38, PLEC, CHST12, CHCHD4, KLF6, SHROOM2, DDX54, TIMMDC1, TBL2, PSMC1, MALL, RILPL1, PTPN2, KPNA6, PRXL2C, DERL1, RASSF1, LMNB1, MARK2, CEP20, SLC27A4, PPM1J, MTHFD1L, ALDH18A1, MRPL32, PEA15, FSTL3, CLDN6, DIP2B, RBFA, SLC39A6, CD55, PKP3, RPS6KA4, GMPPB, PIK3AP1, MRM1, SC5D, IFNGR1, MRPS7, DNTTIP2, WDR5, BRF2, NOG, SHC1, USP43, TICAM1, SLC25A32, EHD1, HMGCR, PIP5K1A, AP1S2, PPAT, PIH1D2, JMJD6, GDI1, ACTBL2, XRN2, DNPH1, ZMPSTE24, PPP6R3, ANKRD13C, CIAO1, SPIN1, CD58, HACD3, HGS, CIDEC, UBIAD1, FRMD6, TRIM8, TPBG, MIX23, GPRC5A, CLDN7, PTRH2, PIAS2, EMC8, TENT5A, LRAT, SLC35B1, MRPL28, PRRC2C, ITGA3, LIN52, MYOF, PALM2AKAP2, RIOX2, MRI1, UTP25, GOLGA3, TNFAIP1, SIRAL2, DCTN6, LARP1, SET, USP13, RASSF3, CDH2, TIMM17A, EMD, GRAP2, DDX27, YIF1A, COX14, DDX3X, DNASE1L1, PPA1, SLC35F5, CTNNAL1, MARS2, SENP3, ATMIN, UGCG, TM4SF1, YWHAB, ERF, NAB1, DDX21, CACYBP, ATP5PB, ST7, NDUFAF5, FHL2, POLG2, CNBP, RPS15, EIF4A3, GAREM1, ANP32B, BZW2, HAGHL, FBXO31, TOMM34, RRP1, RAB3IL1, RNF8, C11orf24, LAMC2, SMOX, ZDHHC8, SLC35A4, CD47, KDM6B, RPL13, PRPS1, PRXL2A, UFD1, JCAD, SYNPO, PDSS1, YWHAG, TRPT1, RAI14, FURIN, UXT, CDC42EP5, ASCC3, LSM10, PSMD1, TIMM10, MRPL51, DHX9, WRNIP1, FKBP10, SLC33A1, HMBS, KPNA1, MARK3, POGK, MSH3, FST, SLC20A1, LSG1, FAM220A, SLC39A1, IER2, TPD52L2, TMEM200B, TMED7, SEC23B, PSMA5, MRPS18A, LANCL1, RAB22A, PHAX, FERMT1, NOP10, UQCR10, EPM2AIP1, SLC1A5, USO1, RAB33B, CDC42BPB, NAV3, LDLR, GLIPR2, ERGIC1, RPL23, MBD2, DDX47, PSMG3, RAB21, MICAL1, EVI2B, POLA1, SH3GL3, RIOK3, DHCR7, SNRPB2, UBA5, BCL10, UTP3, LIPT2, CTRL, ARHGAP21, DNAJC5, EFNB1, CAPN2, ATP5F1D, FAM111B, NOP2, ECSIT, MUL1, CHAMP1, SLC2A9, KLF5, GDPGP1, SLC41A1, EPOP, MYO9B, USP36, TMEM39A, PHC2, PTPN1, LAMB1, ELP2, BMS1, UTP15, RBM10, MAK16, PPM1N, BTG3, VANGL1, HAPSTR1, ARPC2, PDLIM1, S1PR1, CERS5, EIF4H, PDZD8, AARS1, HACE1, CHCHD2, NMD3, BLOC1S2, CEBPG, EAF1, CRLF3, TYW1, DDX1, EIF3I, LRRC20, SBSN, SH3BP5, BCL3, SERBP1, VIRMA, GJB3, UBA3, OSGIN2, REX1BD, LSR, DNAJB11, ISY1, POLR1B, NDUFA8, SNRPA, SCEL, SYNJ2, CRKL, TRAPPC3, PPIF, LARS1, CCDC85C, CTPS1, PPM1B, AHNAK, CEBPB, FAM3A, NEDD9, G3BP1, ATP5MC1, EXOSC2, NDUFB2, KCMF1, C5orf24, HAUS2, PRKX, BCAP31, NOA1, FOSL2, YRDC, PLCB3, UMPS, MRPS26, COQ10A, FAM168B, SERTAD1, HERC3, GTPBP4, CCDC59, NCBP2, EP400, RABEPK, NCKAP1, NUFIP1, S100A6, SCRIB, DDX28, POLR3F, MINPP1, GID8, SLC35G1, NECTIN1, LRRFIP2, DNAJC3, EIF5B, RRAS2, ETS2, COL5A2, MRPL49, MYH9, SLCO4A1, RNF166, SF3A2, ABCB9, SARNP, NDUFB4, SETBP1, MEPCE, ZDHHC9, PJA1, RNASEH2A, ASB1, PLEK2, METTL25B, JUNB, PPL, TBCC, PAM16, MAPKAPK2, PUM3, B3GAT3, WARS1, LXN, PSMD12, GEMIN6, CUL1, INSIG1, MYC, UTP18, PSMB5, DPH5, ILF2, METAP2, PTPN3, ARPC4, MOGS, GLIPR1, TSTD2, GOLGA5, PCMT1, THBD, RPP40, STRN, NOL10, UTP23, DSC2, DNAJB1, PUS1, MKNK2, RHOG, SERPINE2, SYVN1, RWDD4, CAB39, HPDL, ANTXR2, TOE1, F2R, ASNS, H2AX, NUBP1, PLEKHG3, VPS37C, MFSD2A, GLRX3, TMX1, AZIN1, NCDN, SHROOM3, HSPA9, GJB4, SLC25A16, C18orf21, THAP5, DCUN1D2, ISOC1, CEP89, C1QBP, PPRC1, SPAG9, ORC2, ARHGAP29, FOSL1, KCNK6, KIF5B, BANF1, NALF2, TMOD3, RHOC, TMEM165, TP53RK, MTMR9, ENY2, SCAMP3, SACK1F, DYNC1LI1, SLC7A1, RBM38, RBM28, STARD7, SMARCAL1, CHSY1, HMOX2, FRMD4A, C1orf52, SDF2L1, NUCLEOLIN, PLK3, PSD3, UCK2, PIGX, EIF2B3, RIOK2, IDH3A, NDUFB11, KDM1B, TRIB3, EZR, RER1, RIPK1, GNG10, USP4, TIMM13, ALG11, RRP15, RAPGEF5, CD44, NUBP2, ARAP3, CEP170, MPDU1, ADGRE2, NDUFAF2, NOLC1, ZC3H18, TAF5L, CNOT3, EFHD2, LRRCC1, VRK1, WRAP53, CREB3L2, DRG1, PDK4, ZNF365, DPM1, CLPB, MAP7D1, S100A14, TENT4A, GEM, CRLS1, TRMT61B, MTIF3, SERPINB8, COX7C, MUC16, BIN1, AUP1, SUMO2, KIRREL1, LLPH, CERS6, ITGB1, TMC6, SGPP1, CCDC38, PTK2, MAP3K5, EMC7, NR1D1, GANAB, PSPH, TXNL1, TRIOBP, SF1, MRPL39, CASC3, NOCT, BRD4, GORASP2, PWP1, NDNF, RPP21, TMEM161B, MRPL58, SLC7A5, ANKRD39, PSMC2, ENTREP3, TBL3, TMED3, KANK2, ANAPC10, SRXN1, HDLBP, OAF, CHMP2B, MPZL2, PISD, FMNL2, BCAR3, LIPT1, ADSS2, PLCD1, GPATCH4, RSRC1, ATP6V0A2, RPL8, RAD23B, TATDN2, MRPL21, LRP8, NFE2L3, NT5DC3, SLC25A38, CDCP1, OSBPL10, POLR3D, TTL, PACSIN2, APBB2, PPP4C, EMP1, DNAJC2, WDR24, UGP2, BICD2, RPS6KC1, URB1, TUBB6, CCDC47, GTF2F1, WDR1, AASDHPPT, CTDP1, GALNT6, FOXP1, KRT80, TXNL4A, SH2B3, KYAT1, PPP2CA, DDX18, PRKAR2A, MRPL27, CDR2L, FZD7, PKNOX1, ATP1B3, TPRN, SRP9, PRMT1, HYOU1, NUP153, GPR157, RFK, XRCC5, WDR46, ANXA5, HM13, FUNDC2, PDE12, CAPG, CSK, PLA2G3, HOXB6, PHB1, GRWD1, EVA1C, RPE, KPNA4, EDEM1, COBL, CENPV, WDR43, ARPP19, EIF1AD, TOR3A, PNPT1, P4HA3, HEG1, SIGMAR1, TRMT1, TBP, MDFI, BMP2, GDI2, ADO, NSUN3, PMPCB, ALG5, SH3BP5L, DUSP12, EPAS1, CLMB, NOL9, NUMBL, GNAI3, MAFF, MICOS10, NAA50, ITGA6, RPS12, SMAD7, PLOD3, CHCHD3, PLAGL1, RABL6, NOL6, KLF10, FDX1, FOSB, ELMO2, DCLRE1B, FTSJ1, PPP1CC, WDR89, ARHGAP10, UBE2D3, SERPINB6, SNAI2, GINS3, TUBGCP5, ASH2L, USP45, ADAMTS9, PDCL3, TGFBR2, LARP4, FHIP1A, PRDX6, TFAP2C, PAICS, RWDD1, MED16, AGFG2, YTHDF1, MTA1, DGKE, FBXO45, ATF4, CAMSAP2, GJB5, MED4, IPPK, TMEM54, WSB2, UBA2, PPP1R7, FZD8, TJAP1, LYPLA2, SMC5, GCH1, PDGFD, VEGFC, MORF4L2, MAP4K4, DPP9, HMGN1, UBE2T, DESI1, DLST, LRP12, ST3GAL1, QDPR, RBM34, TWF1, CUL2, MDM2, MAPK8, SPATS2, NDFIP2, SGMS2, RHOB, ZMYND19, NPC1, SEMA3C, FASN, NRP2, UCHL3, LFNG, CMIP, DUSP1, OSTF1, FAM110A, DNAJC21, AKAP12, BUD31, MFGE8, EIF3A, CPSF6, PDE4A, SNAPC2, SLC22A16, SMAD2, BRIP1, VMP1, UBL4A, EIF6, ABHD2, PPP2CB, CD9, ITPRIPL1, CTU2, FBXO27, TUBB4B, SRSF2, STK40, PANX1, EMC4, VAMP5, PPP3CA, WNT7B, SCD, TMED9, HPRT1, MAST4, EMC10, STC2, RPL27A, EIF2S1, CIB1, CWC27, TAPT1, WDR74, P4HA2, COX10, TMEM200A, MRPL3, ZDHHC7, ARID3A, ANAPC13, COX15, BRI3BP, SUPT5H, SRP14, RPL22L1, ELL2, TARS1, TRMT61A, TMEM185B, CPLX1, NLE1, YTHDF2, CERS4, TMTC2, DDA1, CRPPA, EBNA1BP2, FABP3, QSER1, ZFAND5, ANKRD9, PHRF1, SMC6, LMO7, LRRC8C, DHDDS, PDP2, TGM2, TSEN15, TXN2, SEPSECS, MSH6, DOK1, GMPS, STT3A, PRSS23, RMND5B, ARPC5L, C6orf132, SKIC8, ACACA, MGRN1, UBA6, STAM2, ACTR10, POLR3A, SLIRP, BYSL, ZNF865, SPECC1, SLC30A9, RPA1, IL10RA, PELI1, ETF1, KCTD14, RELL1, CDK5R1, RNF138, SPSB4, MANSC1, POLR2B, WDR12, KLHDC3, STK4, SELENOT, SLC40A1, POLRMT, COPS7B, CACHD1, PRICKLE4, BDP1, MED15, YWHAH, CDC42EP4, TNFAIP3, NQO2, PPP1R13L, FAM50A, E2F4, HIRA, UBE2M, POLR3H, POLR2C, ENTR1, TSPAN8, TMEM11, HEATR3, SRF, CCDC137, MICALL1, TMSB4Y, CDIPT, C1orf174, TSSC4, SIK1, MYO18A, GOLT1B, RPRD1B, GEMIN7, RCL1, NSFL1C, ATAD1, SYTL5, DENND2C, CLDN4, VCP, DHX30, RNF208, SERPINB5, CEP135, PAFAH1B2, CCT5, SH3PXD2B, ADIPOR1, EIF5, TRABD2B, ARL4C, RPS19BP1, CFL1, EIF5A2, RRP9, POP1, SMAD3, GNL2, KLHL21, TSEN54, RNF41, ATP10D, MAP2K3, PPM1G, NOL8, PLXNA1, DNM1L, PSMD8, ATG101, REV1, LOX, C1GALT1, ZFP36, FDPS, FLNB, METTL16, HNRNPF, TWF2, TCIRG1, RNF7, NDRG3, NOM1, SYNGR1, PRDX1, GRK6, STK17A, PRMT7, PTPN12, RGS17, AXIN1, RAP2B, CTNNA1, STIP1, EIF4EBP1, MAP3K4, MRPS11, ZBTB2, GGTA1, KAZN, SAMHD1, TRIP10, HK2, TEAD4, ST6GALNAC4, AGPAT2, RNF126, SLC6A9, ANKRD27, MRM3, MTRR, U2SURP, RBBP5, EPHA2, MTO1, GSPT1, PTDSS1, ESRRA, SKP2, ARID5A, HBEGF, PPP1R15B, ARMC5, NKRF, ZFP36L2, HK1, TNK1, TEX10, GPR19, MTCL1, BMAL1, SLX9, RPTOR, COA7, PXDC1, FUS, PDLIM5, DPH3, KLF7, UQCRC1, SART1, MED6, ELOC, TRABD, RALA, CNN3, HSPA4, HGSNAT, TXN, AATF, ABHD17A, ZBTB6, UQCRFS1, RPAP3, RPF1, MANF, IL15RA, VAV2, FKBP1A, GFOD1, DCUN1D5, AFG3L2, CCT3, VPS26B, EPHA1, NPTX2, DBR1, PUF60, FBXW2, ISG20L2, GRK2, ICE1, RACK1, ACP1, SLC24A5, DTD2, QTRT2, NUP54, PPIP5K2, SLC38A2, TACC2, SLC2A13, S100P, RPS16, GCAT, ARHGAP23, FJX1, DKK3, DUSP6, MTHFD2L, ADAP1, CARHSP1, RANGRF, ETV3, TM9SF3, NOC2L, HSF1, MESD, CCND2, HIVEP3, IKBIP, CRY1, PPM1H, CSRP1, ZNF668, MMP1, LTV1, IDI1, DDX59, LAD1, TAF4B, CHMP7, TTK, COTL1, XPO5, EML2, TYSND1, RARS1, SPTY2D1, RAD9A, PPIA, ORC4, ITPRIP, PGAM5, APLP2, MPHOSPH10, EGR3, MTERF3, USP31, GET1, NDEL1, AK2, TM2D3, PROCR, PIAS3, SLC7A6, SCLT1, ZMYM1, DENND10, FAM177A1, AGO3, NIPAL2, REXO2, SLC25A11, FOS, RPF2, RAPGEF1, TTPAL, INO80E, SUPV3L1, SYNC, TCOF1, DUSP5, SPTLC1, RGP1, ARCN1, NIP7, TRAK1, STK10, SPAG17, TRIO, C17orf58, TIGAR, FXYD6, TMCC2, DOT1L, LLGL2, GTPBP3, UBTF, NXPE3, RPL7A, ALDH1L2, POLR3C, TM2D1, CDK7, PSME3, CDK17, ST3GAL4, HSD17B7, EHD4, LMAN1, RNF25, SLC19A2, IL1RAP, TERF1, JPH1, USP10, PTPN11, LIPG, ACLY, UNC5B, IL33R, DOCK7, NIBAN2, EREG, TGS1, ACOT9, VPS35, CERS2, DUSP7, SLC39A14, MPG, GTF2A2, UAP1, SLC7A11, CCDC91, POLR3K, MTR, TMEM181, ZXDC, ANAPC4, S100A2, ATP13A1, PRADC1, ACTN1, CBX2, MRPL18, EPN2, ARL6IP6, UBE2Q1, KCTD5, ATP5F1A, CD63, CYTH1, EEF1D, FOXC2, ABLIM3, OLFM1, PAK1IP1, GATA6, TF, NUP58, TXNDC9, NSUN2, FAAP20, RTN2, SACM1L, RBMS1, CCDC85B, CAVIN1, ZNF142, SELENOI, TRIM11, MRPL11, HR, IRF8, SH3BP1, STXBP1, FANCE, HOOK1, QNG1, PRICKLE3, NUDT5, GLRX2, RBM18, RPP14, SCO1, DBF4B, PIK3C2B, CDK2AP2, MAPK6, NPLOC4, PDE8A, UGDH, E2F6, COQ2, B4GALT4, SLC35E1, CSNK2A1, RNF19B, WDR3, IL4R, PSMD14, MTREX, SLC38A1, KCTD15, RRP7A, MRE11, PXYLP1, APEX1, NDUFAF4, MRPL55, PDZD11, PGP, ZNHIT6, EHBP1L1, CDK6, TAF6, TRAF7, KTI12, SNRNP35, SPRY4, CLCF1, PTK2B, MRPL52, ENC1, TUFM, NSDHL, DENND5B, SCAF1, PRRX2, PLEKHO2, TUT7, EXOSC9, TEX261, EXOSC5, FAM89A, BAIAP2L1, IER3, ANKRD52, PFDN2, SNAP91, PVR, UBE2V2, MYZAP, PPP1R8, JAGN1, TOR4A, PDS5A, CLPTM1, NSL1, MZT1, EIF4E, TMEM259, UBQLN1, NUDT15, KCNN4, IWS1, MTX1, SFXN1, DCTD, EIF2B2, ITPR3, CAMTA1, NOL7, PRSS22, MCM3AP, SACK1G, RYK, TMBIM1, ME2, CCDC134, TOMM70, TAF13, CCN1, ZNF697, TRIB1, STRN3, EXOC6B, AKT1, SECISBP2, UNG, GATA3, FADD, ALG2, IPO13, ACOT7, SENP5, CHLSN, RSL1D1, CDV3, SUZ12, DUSP4, TSN, KLHL12, ATP6V1B1, SLC25A4, HNRNPAB, NUP37, PMP22, TTI2, DPH2, ARL2BP, MRPL20, NOC4L, POLE3, MAFG, NAB2, XPO6, PRDM10, NIPA2, NCKIPSD, SLAIN2, EML4, MFSD12, NABP2, PRDM1, BAG5, DHRS9, GNB1L, RAI1, INHBA, THOC6, MRPS21, RASL11B, CDC123, ZNF407, DNAJA2, SIGLEC1, TBX2, NUP35, FLII, TASOR2, CYP7B1, GAS2, PREP, ELK3, WDR37, SLC10A3, PSMD7, TSC22D2, DERL2, MEX3C, CCND1, PLAUR

Column: srep39178-s2.xls-Sheet10_fc_0_7-ENSEMBL_ID
Caption: Supplementary File 1
Genes (904): GJB3, SC5D, DUSP7, TCP1, TAF4B, NOP2, SLC7A5, TEFM, WDR4, PPP1R13L, MALL, CORO1C, ARHGAP23, SLC35G1, MPG, IER2, NCKIPSD, ELMO2, ELOVL1, ELOC, ARHGAP10, APLP2, NDUFAF4, DCLRE1B, TTK, ZNF668, CDV3, ORC4, EIF5, GUCY1B1, GATAD2A, NOP58, PLEK2, NDUFB4, EIF2B2, HMGCR, JAGN1, KCTD5, SGMS1, PALM2AKAP2, N4BP3, CARHSP1, ACLY, PDP1, SWSAP1, FST, HSPA9, RASSF1, USP1, TRABD, MTHFD1L, RWDD4, PHLDA1, DDX27, THBD, CCND1, SYNGR1, TNS4, DTD2, SLC7A1, GPN2, TUBB6, JCAD, CHSY1, VDAC1, ELP2, DNAJC2, G3BP1, CCT2, MAP7D1, KLF10, GEM, SLC7A11, LRWD1, CCN1, SLC9A7, RFK, LXN, ST3GAL1, CACYBP, SH2B3, KCTD14, TRMT6, ATP13A1, TXNL4A, SLC4A11, WDR1, SCEL, NR2C2AP, UQCR10, SLC6A9, SPRY2, LRRC8C, RIPOR1, TRNT1, CKAP4, PLXNA1, ZFP36L2, FLNB, LTV1, SPAG17, GADD45GIP1, GPR157, RBFA, CLMB, BRI3BP, UTP15, CTRL, KCNN4, LRRC59, PVR, EIF6, NDUFAF2, GPATCH4, SLC25A25, SLC7A6, TIMM44, CHST12, BAG1, BMP2, RND3, WDR3, SEC23B, ALG2, FAM111B, KCNK6, EXOSC7, AK2, LLGL1, ZNF365, MRPS11, ERGIC1, MED28, CEP89, DAGLB, CCT4, DENND3, PSMG3, CCDC85C, ARK2N, CSKMT, EEPD1, GPRC5A, ASNS, NOPCHAP1, SLC19A2, IRF8, NRP2, NOP9, TPM4, NPTX2, GOLT1B, SH3PXD2B, TERF1, FOXC2, CDC42SE1, KLHL21, PDGFD, ST6GALNAC4, TMEM39A, PRSS22, ASAP1, MAD2L2, LYPD1, ZDHHC8, SPSB4, LRP11, RAC1, CSRNP1, GINS3, ETF1, DDX47, RASL11B, POLR1B, DPH2, MRM1, PRRC1, ELK3, HEG1, DIMT1, C11orf24, FTSJ1, EIF2S2, EXOSC3, IGFBP6, HIVEP3, STK10, MTCL1, SRXN1, RCL1, CERS2, PHB1, USP12, LSR, PWP1, HAGHL, LACTB, NUDT19, TMEM129, NOL10, LARS1, FUS, PPAT, NALF2, SLC25A5, RUVBL1, UNG, FBXO27, DENND2C, SYNCRIP, AHCTF1, CNN3, THOC6, NIFK, LRP12, PLP2, S100A14, PDP2, IRAK1, SNAI1, ACTN4, BAIAP2L1, HK2, TSPAN8, PRPS1, GTPBP4, TMEM200B, PAK2, GDPGP1, SCLT1, BCAP29, TMC6, SBSN, APBB2, NAB2, UBE2N, ADGRE2, CWC27, HAPSTR1, CDK6, EXOSC5, ABHD2, HEPH, PREP, CLCF1, NOM1, FANCC, SMAD3, STAMBPL1, B3GALT6, TBL3, ANKRD13D, ZFAND1, CCDC85B, IRS1, IL15RA, DUSP10, KAZN, TNFRSF12A, METTL25B, SYNJ2, TGM2, PWP2, ZDHHC3, ZDHHC23, CEP170B, ZPR1, PDK4, BMS1, NUDCD1, CDC42EP5, TSEN54, KLF6, LMNB1, CYP51A1, PIR, USP45, ANKRD9, XPO6, ALG5, GCH1, FSTL3, DCTD, SRRT, ACOT7, WDR89, EXOSC2, CCT3, UCK2, ATP2B4, GET1, SH3BP5, RANGRF, SF3A2, KLF4, DUSP1, EHD1, MPHOSPH10, TMSB4Y, GALNT6, EFNB2, PSMD12, CDH2, INO80E, FHIP1A, DUSP2, FOSL1, BCL3, SERPINB1, GPRIN1, ARID3A, FICD, RPL22L1, NUDT5, RSL1D1, SLC35E1, POLR1G, NUMBL, RPP40, CAPN2, ISOC1, PMEPA1, NANS, IL10RA, KIF5B, PPRC1, ELAVL1, PALB2, IL18BP, NOC4L, EME1, TRIM8, WDR46, ABCE1, ZBED2, GRAMD1A, PTER, MYC, TARS1, PDSS1, UGGT2, NGEF, CCDC137, SPRY4, TPBG, MDFI, SLC39A14, MRPS5, DUSP4, IL33R, SLC33A1, NECTIN1, PFKFB3, NAF1, COTL1, BRIP1, CARS2, CLDN7, MUC16, TDG, SLC41A1, KRT14, RPP14, POLA1, UBA6, CCDC134, PPM1G, MAP4K4, DHX15, DNTTIP2, UBIAD1, CCND2, NABP1, MRPL32, EIF4EBP1, NUFIP1, ZDHHC7, EPHA1, ITGA3, ABCB4, PPIA, PHC2, TIMM8B, TRMT61A, GRAP2, AMD1, TOR4A, FRMD6, SIK1, ERI1, RIN1, NCR3LG1, MRPS2, BTG3, USB1, RRP9, YWHAG, GNB1L, LLGL2, TBC1D2, CSK, PAICS, DDX18, LDLRAD3, CCDC38, SURF2, NOCT, OAF, RIF1, TP53RK, SYNPO, TNFAIP2, MRPL46, ANO6, FHL2, FBXO45, KCTD9, P2RY11, DHRS9, UGCG, PALD1, KTI12, FRMD4A, TOMM34, TMEM181, EFHD2, CLDN6, FERMT1, PTRH2, GPR39, SERPINB5, ACTN1, SELENOI, TMEM200A, PDE12, ELAC2, ORC2, NPM1, SH3KBP1, SLC39A6, LSM7, NIPA2, PEA15, ARL4C, NIBAN2, RNF208, PLEC, DNAJB11, DDI2, PRRX2, STT3A, MANF, SNAP91, RGP1, TMPRSS4, F2R, REXO2, SLC30A9, HK1, PPM1J, ENC1, H2AX, PFDN2, UBASH3B, NDNF, POLR3H, PTP4A2, SOCS2, HSP90AA1, HPDL, TIMM17A, TSSC4, LDLR, YRDC, TENT5A, FBXL6, GATA6, GMNN, MAP3K5, HSD17B7, TMTC2, SUPV3L1, LAMC2, OSGIN1, TEX30, RASSF7, RRS1, LIPG, BRF2, CEBPB, EIF1AD, PLOD3, PROCR, UBA5, CEP41, WNT7A, TFAP2C, CCDC86, COL5A2, CD9, RGS17, ZMPSTE24, AFG2A, NOLC1, STK40, LETM1, FDPS, JAG1, TEX261, DCUN1D2, CRELD2, KCTD15, CTIF, HYOU1, TRIB3, TOE1, ILF2, CDK2AP2, ITPRIP, AUP1, AP1S2, EAF1, ANXA10, LANCL1, HTRA3, NOP16, ZFP36, PSMD7, POLR1C, SERPINE2, NUP58, ARHGAP21, CCT5, GCAT, CRLF3, TMA16, IDI1, PRDM1, RPA3, NOC2L, TMX1, UBE2M, TRMT61B, NOL9, SKP2, KLC2, C21orf91, SSB, RIC8A, PRSS23, CDON, CAPG, POLR3K, HEATR3, PRDX6, GFOD1, ITGA6, HNRNPAB, C1QBP, RAD23B, PFKP, MAP2K3, MZT1, CAVIN1, DLGAP1, SNX8, SMOX, PLK3, PAK1IP1, NEDD9, SLC40A1, NLE1, SLC45A4, TFRC, FOXN2, AATF, MYCL, DDX59, NOL7, NAV3, FZD8, TRIB1, SETBP1, DPH3, METTL16, WDR74, ASMTL, DBR1, EBNA1BP2, GRK6, NARS1, C1orf198, DCTN6, UMPS, CDK18, WDR12, FXYD6, PACSIN3, ARL6IP6, FOS, TF, DUSP6, SGMS2, ARPP19, USP31, PIK3AP1, ZMYND19, PAQR4, STARD4, EIF2S1, GMPPB, PANX1, NAA10, CTPS1, NOL6, LOX, MAFG, ATP1B3, TRIOBP, SNRPA, VEGFC, DOT1L, MSMO1, GRK2, SLC10A3, IL1RAP, ZYX, SLCO4A1, HAUS2, TFB2M, EMC8, IER3, TBX2, MFSD2A, PKP3, DPP9, USP43, EML2, GARIN1A, DDX54, EVI2B, BCAR3, INSIG1, BCL7B, AGO2, STC2, SLC45A3, PGP, CTSE, SLC35B1, LAD1, SQLE, RRP15, LFNG, STK4, COA7, CD44, ESM1, BMAL1, TACC2, RRP7A, RMDN3, JPH1, DDX1, USP36, S100A2, C18orf21, PARPBP, DHCR7, SERTAD1, PPP1R15B, GSPT1, VAMP5, CDK5R1, SPOUT1, SDF2L1, FAM220A, SRM, SENP3, NOP14, DPH5, NSUN2, UXS1, NUCLEOLIN, CAMTA1, CDCP1, UNC5B, KRT80, JUNB, EHBP1L1, TUBB4B, NMD3, SLC16A3, SFN, EPHA4, ANAPC1, PAM16, SRP9, UBA2, ATP5F1D, RRP1, FMNL3, PXDC1, ADO, SDAD1, S1PR1, UTP18, LMO7, HSPA5, NOB1, EXOSC9, EMC6, TMEM165, PUS1, TEAD4, EMC1, EMP1, ERRFI1, SNAPC2, RNF126, SLC25A30, ACAT2, ZBTB18, TIGAR, GNL2, HOOK1, SEMA3C, PRMT3, CHST3, TRAF3, DUSP16, IFRD1, PLAUR, SOWAHC, GJB5, TINAGL1, EHD2, PAK1, TUFM, P2RY1, NOP10, IPPK, DENND5B, ALDH18A1, TOMM40, DGKE, SLC20A1, TAF9, DOCK5, EPHA2, RBM38, IQCJ-SCHIP1, TLE1, RPS6KA1, RNF19B, POLR3A, EFNB1, MYZAP, NIP7, CNBP, SNRPB2, MYB, EIF4E, HBEGF, WDR43, ACTG1, KCNK1, RPF2, AEN, AFG2B, ANXA5, SERPINB6, KLF7, MRI1, FAAP20, VDAC2, CAMSAP2, MRPS10, ADAP1, HR, SEMA7A, EVA1C, CEBPG, COPS7A, RIOX2, DNPH1, DDX28, DUSP5, LAMA3, SLC25A38, AARS2, RPE, THAP5, MMP1, ARPC2, CDC25A, NR1D1, FAM110C, EIF2B3, COX18, FDFT1, RRP8, TSC22D2, CCND3, SOX13, GRPEL1, FAM89A, SLC38A1, TUBE1, ZIC2, CHORDC1, ICAM1, DKK3, FOXL2, PSME3, TCIRG1, EXOSC4, YEATS4, RTN2, FASTKD5, BRIX1, TMEFF2, SLC25A32, P4HA3, STIP1, PDXP, DDX21, TM4SF1, ATAD1, PUM3, TICAM1, SNRNP27, FOSB, EREG, SNAI2, SHQ1, TNFAIP3, BIN1, POLR2C, CCM2, CHST11, PPIF, MAFF, CSTF2, SRSF2, TRABD2B, EGR3, C1GALT1, POLR3F, TIMM10, DDA1, VARS2, PCSK6, SLC2A13, GGTA1, DSC2, AGFG2, TRIP10, OLFM1, MARS2, ANTXR2, MRPS26, AFAP1, MRPL51, EPOP, JMJD6, INHBA, RABEPK, E2F4, IER5, RAI14, WNT7B, CD274, SYTL5, PIGW, PPM1F, FADS3, RAPGEF5, POLE3, FJX1, ACTBL2, OSGIN2, NKRF, LRAT, WDR37, LRRC8A, VRK1, SLC38A2, ZBTB2, CERS4, FABP3, PGAM5, URB1, DNAJB1, CDR2L, NUP35, FHDC1, PDAP1, MRPL55, RAP1GDS1, GAS2, RGS2, JUN, STX11

Column: srep39178-s2.xls-Sheet11_OHGF_50FPKM-ENSEMBL_ID
Caption: Supplementary File 1
Genes (785): IER5, CLDN6, CEBPB, BTG3, HEG1, RGS17, DUSP6, WDR37, CCND1, TIMM17A, KCNK6, SLC25A30, H2AX, ABHD2, SNRPB2, IL10RA, TMTC2, UGGT2, PFDN2, PMEPA1, PANX1, LXN, KLF7, ZBTB18, NOCT, CHSY1, LLGL1, DBR1, PRRX2, ZFP36, SPAG17, SF3A2, BCL3, EHD2, EREG, ASNS, LRP11, PRMT3, SLC25A25, MARS2, GUCY1B1, P2RY1, BMAL1, PLXNA1, TMEM181, ZFAND1, TRIB1, CDK18, FOSB, PSMD12, ELP2, LOX, SOX13, N4BP3, NECTIN1, RWDD4, SERPINB5, YEATS4, SLC40A1, IL1RAP, CWC27, UTP15, MPHOSPH10, USP31, PDSS1, PDP1, DHCR7, NUP58, DDX18, GATAD2A, PRPS1, BCAP29, ZBTB2, STK4, C18orf21, STAMBPL1, LTV1, ARID3A, PPP1R15B, ADO, SERPINE2, ZBED2, F2R, DNAJC2, JMJD6, SELENOI, RIOX2, TMC6, PGAM5, PHC2, EPHA4, DNPH1, CEBPG, OLFM1, UBA6, MYC, BAIAP2L1, ELK3, ERGIC1, EML2, SLC35B1, POLR1B, NR2C2AP, ARHGAP21, SIK1, CTSE, GINS3, NALF2, ENC1, TGM2, EXOSC2, KLF6, KLC2, ARPP19, THOC6, TUBB6, TDG, IPPK, DENND2C, ITGA3, ZDHHC8, NOP58, NAA10, ADAP1, TFAP2C, WDR43, PIR, SPRY2, OSGIN1, BRI3BP, SLC7A5, TIGAR, FXYD6, ZYX, EMC1, TNFRSF12A, ELMO2, CCND3, MAD2L2, RUVBL1, SLC38A1, TRIB3, ATP13A1, KRT80, PTER, SLC39A14, GPR39, SRSF2, AFG2B, CDK2AP2, ORC2, MDFI, SCEL, EVA1C, KIF5B, NIPA2, SRM, FBXO45, RIN1, SYNJ2, HSD17B7, FRMD6, SRRT, SKP2, MRPS5, GRPEL1, IRF8, TAF4B, MAP4K4, DDX59, AARS2, LDLR, BMP2, KLF10, PRRC1, LAMC2, SLC45A4, WDR46, SEMA7A, SBSN, ADGRE2, MRPL46, UNC5B, APLP2, DPH5, CRELD2, FDFT1, C11orf24, GOLT1B, TRMT61B, MAFF, GMNN, TMEM129, MAFG, JUNB, CCDC86, CDK5R1, TRIM8, MAP3K5, SLC35G1, EGR3, SLC33A1, BAG1, CCDC134, TRABD, MRPS11, ZPR1, RASSF1, KCNN4, TOMM34, PDP2, DENND3, TRNT1, PLEK2, FOXL2, EIF2B2, PFKFB3, TNS4, NLE1, CCN1, E2F4, ALG2, REXO2, PKP3, BCAR3, AFAP1, POLE3, SLC9A7, FAM110C, LACTB, TBC1D2, CSK, FST, UBA2, DENND5B, TRABD2B, SPOUT1, GEM, RABEPK, HPDL, OAF, B3GALT6, S1PR1, ERRFI1, EIF4EBP1, KCNK1, FICD, ARHGAP23, FANCC, SLC7A1, DNAJB1, PIK3AP1, JCAD, THBD, RIC8A, NSUN2, HTRA3, LETM1, GCAT, PLK3, EME1, DUSP4, TBX2, NMD3, GTPBP4, SH2B3, ATAD1, TMEM200A, TACC2, KCTD9, RRP7A, LFNG, TPBG, MALL, PXDC1, NUP35, DSC2, DPH3, YRDC, ETF1, TFRC, SOCS2, LDLRAD3, CEP89, PDGFD, ASAP1, TMEM200B, EFNB2, C1QBP, NOL6, PGP, SYNGR1, SPSB4, PAK2, LARS1, CAMSAP2, DCLRE1B, ERI1, COX18, EIF2S1, URB1, PAQR4, FRMD4A, SHQ1, ANKRD9, CEP41, KTI12, NOP9, LMO7, TNFAIP3, ASMTL, TINAGL1, SNAI2, UCK2, PLOD3, VARS2, PVR, HR, RNF208, SGMS2, LRRC59, PWP2, RIF1, NUFIP1, EPHA1, NUDCD1, SNAP91, USB1, EPOP, SERPINB6, KAZN, CDCP1, KLHL21, MAP2K3, MTHFD1L, TUBE1, LSR, RCL1, SLC7A6, MYZAP, SH3BP5, SNX8, LRRC8A, POLA1, HK2, DCUN1D2, CCDC137, RRS1, TEX30, MRPL51, HAUS2, ZMYND19, USP36, FMNL3, IER2, DDX54, MFSD2A, METTL16, RAPGEF5, NDUFB4, CEP170B, CCM2, TP53RK, JPH1, PPRC1, RPP14, FAM111B, EBNA1BP2, RTN2, SLC45A3, WDR74, TNFAIP2, GPR157, GRK2, DLGAP1, LIPG, IRAK1, IL15RA, PDXP, CDK6, S100A2, SLC4A11, SRXN1, TRMT6, FZD8, CKAP4, ELAVL1, GPRC5A, TRIP10, LLGL2, HEPH, WNT7B, UBA5, FBXL6, NRP2, INO80E, NKRF, MRPS26, RASL11B, USP43, POLR1G, TICAM1, NDUFAF4, RPE, NCKIPSD, CCDC38, PPM1F, TM4SF1, PALB2, DHRS9, SH3KBP1, SYNPO, NOM1, BCL7B, STARD4, JUN, OSGIN2, DOCK5, PRDM1, NABP1, FAM89A, DPH2, PLAUR, LAMA3, PACSIN3, ATP5F1D, BIN1, PAK1IP1, SPRY4, SOWAHC, TMEM165, POLR2C, SEC23B, MYB, AFG2A, UBE2N, SLC6A9, CCDC85B, UNG, KLF4, JAG1, POLR3K, VEGFC, KCTD5, DUSP2, SWSAP1, RASSF7, GMPPB, ACOT7, PCSK6, FOXC2, CERS4, ZDHHC7, GPRIN1, RPS6KA1, LYPD1, NOP14, SLC16A3, CARS2, PLEC, RND3, CRLF3, PUM3, PFKP, DUSP1, BMS1, WDR4, EMC8, GARIN1A, KRT14, PRSS23, EXOSC4, RRP9, CCDC85C, TENT5A, NOB1, RAD23B, FHDC1, USP12, MED28, TSEN54, RGS2, EFNB1, NDNF, RBFA, DUSP16, POLR3A, DKK3, WNT7A, DDX21, NCR3LG1, RNF19B, NR1D1, ISOC1, FASTKD5, STK10, RRP15, NARS1, LANCL1, RAI14, GCH1, ZDHHC23, SUPV3L1, NUMBL, RPP40, HK1, ANTXR2, SETBP1, RAP1GDS1, SNRNP27, VRK1, IER3, CDC42EP5, PALD1, TRIOBP, EIF1AD, PEA15, ZMPSTE24, CHST3, ANAPC1, SMOX, RANGRF, RSL1D1, PALM2AKAP2, LRAT, ARK2N, ARL4C, TOMM40, SLC7A11, CDH2, HOOK1, SLC35E1, SDF2L1, MRI1, PSMD7, MTCL1, ESM1, COA7, PPP1R13L, ST3GAL1, TTK, RMDN3, PHLDA1, PDK4, TEFM, CORO1C, SLCO4A1, MAP7D1, SNAI1, GALNT6, P4HA3, INHBA, PREP, GGTA1, CSKMT, PDE12, TLE1, CDON, LRP12, EVI2B, ABCB4, MRM1, KCTD14, AEN, SLC19A2, KCTD15, ZNF668, STK40, UBASH3B, CTIF, UXS1, TOR4A, DUSP5, CARHSP1, MRPL32, ANKRD13D, EXOSC3, ZIC2, MZT1, EMC6, CAVIN1, IGFBP6, DDX28, GDPGP1, GJB3, TMEFF2, EPHA2, APBB2, EXOSC9, TFB2M, PSMG3, IRS1, DCTD, ITPRIP, SLC2A13, UGCG, FHIP1A, CLMB, MRPS2, LAD1, SMAD3, NOC4L, NANS, SDAD1, POLR1C, PAK1, IL18BP, ARHGAP10, DDX47, HMGCR, GNB1L, STX11, EXOSC7, CDR2L, TEAD4, TMA16, METTL25B, SLC30A9, EAF1, EHBP1L1, CSRNP1, PPM1J, CCND2, COTL1, CHST11, JAGN1, CTPS1, IQCJ-SCHIP1, RRP1, USP45, ST6GALNAC4, TAF9, GPATCH4, SENP3, MYCL, DUSP7, MUC16, CAMTA1, TERF1, C1orf198, ORC4, MMP1, UBIAD1, WDR89, CD274, TCIRG1, BRIX1, LRRC8C, TRAF3, BRF2, UMPS, TOE1, DGKE, PIGW, DTD2, FERMT1, PPIF, TXNL4A, SLC10A3, HBEGF, NIP7, NAB2, GADD45GIP1, MRPS10, NUDT19, ATP2B4, FTSJ1, POLR3H, PARPBP, THAP5, SLC38A2, USP1, NAV3, DDI2, CSTF2, TF, GAS2, ITGA6, NEDD9, SH3PXD2B, AP1S2, SURF2, AHCTF1, DPP9, LRWD1, RRP8, EXOSC5, COPS7A, CACYBP, UTP18, CTRL, FOXN2, NOL7, RGP1, ARL6IP6, HYOU1, GRAMD1A, TMPRSS4, MPG, RFK, HIVEP3, IDI1, STC2, AGO2, SGMS1, RNF126, TBL3, GFOD1, INSIG1, NAF1, TUBB4B, DIMT1, TARS1, GJB5, BRIP1, TRMT61A, WDR1, DHX15, C21orf91, NGEF, EEPD1, GNL2, DUSP10, CHST12, NOP2, TSSC4, TIMM44, ELAC2, TMEM39A, RBM38, NOLC1, HEATR3, PRSS22, SERTAD1, DNTTIP2, NOL9, FOSL1, RIPOR1, ANXA10, FADS3, ZFP36L2, FAM220A, SLC25A32, ZNF365, RPF2, SLC41A1, PPAT, FSTL3, ANO6, GRK6, GATA6, NOPCHAP1, PUS1, SLC39A6, EIF2B3, P2RY11, CDC25A, CLCF1, AGFG2, EHD1, FOS, WDR12, FAAP20, DDX27, NOL10, GPN2, NPTX2, POLR3F, PROCR, XPO6, SYTL5, SNRPA, HAGHL, GRAP2, PWP1, SCLT1, SNAPC2, DOT1L, HAPSTR1, ACTBL2, FJX1, FBXO27, SSB, SC5D, SLC25A38
